Paper: PMC3546844
Gene lists read by software from the paper's tables and supplementary files (Rummagene). Names were converted to human gene symbols, whatever the organism studied; row order is not kept.

Column: 1465-9921-13-92.nxml--Name
Caption: analysis of the gene set derived from anti-correlated genes knocked down by NRF2 and KEAP**1**  (A) Nrf2-mediated oxidative stress response genes knock down by NRF2 siRNAs and (B) Wnt/b-catenin signaling genes modulated by KEAP1 siRNAsNQO1TXNRD1HMOX1SQSTM1MGST1GCLMGSRFTH1CBR1EPHX1TXNFTLUSP14GSTM4PRDX1GSTM5MAPK14GCLCSOD1CATAKR7A2SFRP1DKK2DKK1FZD7PPP2R3ATCF3SOX9CD44DKK3SOX3TLE1ILKGJA1SOX4WNT3
Genes (36): GCLM, MGST1, ILK, FZD7, DKK3, TLE1, SOX9, SFRP1, FTH1, PRDX1, SOX4, GJA1, FTL, WNT3, CAT, TXNRD1, GSR, CBR1, GCLC, DKK2, HMOX1, CD44, SQSTM1, DKK1, USP14, TXN, PPP2R3A, TCF3, NQO1, MAPK14, GSTM4, AKR7A2, SOX3, GSTM5, SOD1, EPHX1
